Paper: PMC7744787
Gene lists read by software from the paper's tables and supplementary files (Rummagene). Names were converted to human gene symbols, whatever the organism studied; row order is not kept.

Column: fcell-08-562358.nxml--Index
Caption: Interestingly, levels of IL-6 (3 times) and TNF-α (1.4 times) decreased in this group (**Table 2**)  Levels of ILs, TNF-alpha, TGF-1beta (pg/ml), and IL-1ra (pg/ml) in the testicular tissue homogenates of male C57BL/6 mice on d70 (M ± m, n = 10)IL-1betaIL-1raIL-2IL-4IL-5IL-6IL-10IL-17IL-23TNF-alphaTGF-1beta
Genes (8): IL10, IL17A, IL1RN, IL2, IL4, IL5, IL6, TNF
